Paper: PMC12155629
Gene lists read by software from the paper's tables and supplementary files (Rummagene). Names were converted to human gene symbols, whatever the organism studied; row order is not kept.

Column: jcm-14-03733.nxml-Table_2-Drug_Target_s
Genes (10): CSF3R, HRH1, HTR3A, OPRM1, PGA5, PTGS2, SCN5A, SLC6A4, SRD5A2, TNFSF11
